Paper: PMC9365120
Gene lists read by software from the paper's tables and supplementary files (Rummagene). Names were converted to human gene symbols, whatever the organism studied; row order is not kept.

Column: NIHMS1823586-supplement-2.docx-4-Gene
Caption: all-cause mortality, controlling for age and four principle components of global genomic ancestry. In **Supplemental Tables S1**
Genes (18): BRMS1L, TMEM200A, IFTAP, LPGAT1, TEKT5, UNC13C, SMLR1, PRKD1, PDE9A, KLHL22, EMP2, GREM2, RAP1GAP2, KCNJ6, NBEA, VTCN1, SLC9A9, RGS7
